Paper: PMC11153537
Source: Rummagene, which extracts columns of genes from supplementary tables. Genes are given as human symbols even where the study used another organism, and not in the table's order.

Column: 41598_2024_Article_63730.nxml-Table_5-Target_gene_Human
Genes (6): ACTB CXCL8 DEFA5 DEFA6 IL6 LYZ
